Source: Rummagene, which extracts columns of genes from supplementary tables. Genes are given as human symbols even where the study used another organism, and not in the table's order.

Genes (30): FBXW7 SMURF2 LTN1 KMT2B MAP3K1 TRAF3IP2 SPOP ZBTB3 USP9X VHL BAP1 CUL1 RNF111 UBA1 ZBTB7B CUL4B CUL2 CUL7 CUL3 BIRC6 TBL1XR1 CYLD WWP2 FUS BRCA1 MYCBP2 EP300 KEAP1 KMT2A ZBTB11
Column: v1.xml-Table_1-UPS_gene

Paper: PMC9245451
